Paper: PMC12074953
Source: Rummagene, which extracts columns of genes from supplementary tables. Genes are given as human symbols even where the study used another organism, and not in the table's order.

Column: DataSheet1.pdf-0-Amplification_of
Genes (7): MDM4, ROS1, NTRK1, IGF1R, IDH1, DDR2, ERBB3
